Paper: PMC8926522
Gene lists read by software from the paper's tables and supplementary files (Rummagene). Names were converted to human gene symbols, whatever the organism studied; row order is not kept.

Column: CMMI2022-3900636.nxml--Target
Caption: which showed that the compound and the target protein had a good binding effect (**Table 2**)  The selected compounds of docking resultsADIPORADRA1ACYP2B6DRD2HTR2AOPRD1
Genes (5): ADRA1A, CYP2B6, DRD2, HTR2A, OPRD1

Column: 3900636.f1.doc-0-Unnamed_1
Caption: Target prediction of the above active components was carried out by using related target prediction techniques, and 265 targets were obtained (Supplementary Table 1)  Click here for additional data file
Genes (259): ABAT, ABCC1, ABCG1, ACACA, ACHE, ACP3, ADCYAP1, ADIPOQ, ADRA1A, ADRA1B, ADRA1D, ADRA2A, ADRA2B, ADRA2C, ADRB1, ADRB2, AHR, AHSA1, AKR1C1, AKR1C3, AKT1, ALOX5, APOB, APOD, AR, ATP5F1B, BACE1, BAX, BBC3, BCL2, BCL2L1, BIRC5, CA2, CACNA1S, CACNA2D1, CASP1, CASP3, CASP7, CASP8, CASP9, CAV1, CCL2, CCNA2, CCNB1, CCND1, CD40LG, CDC37, CDK1, CDK2, CDK4, CDK7, CDKN1A, CES1, CHEK1, CHEK2, CHRM1, CHRM2, CHRM3, CHRM4, CHRM5, CHRNA2, CHRNA7, CHUK, CLDN4, COL3A1, CRP, CTNNB1, CTRB1, CTSD, CXCL10, CXCL11, CXCL2, CXCL8, CYCS, CYP19A1, CYP1A1, CYP1B1, CYP2B6, CYP2C9, CYP3A4, DCAF5, DIO1, DPEP1, DPP4, DRD1, DRD2, DRD4, DRD5, DUOX2, E2F1, E2F2, EGFR, EGLN1, EIF6, ELK1, ERBB2, ERBB3, ESR1, ESR2, F10, F2, F3, F7, FABP5, FASLG, FASN, FN1, FOS, FOSL1, FOSL2, GABRA1, GABRA2, GABRA3, GABRA5, GABRA6, GJA1, GOT1, GRIA2, GSK3B, GSR, GSTM1, GSTM2, HAS2, HIF1A, HK2, HMGCR, HMOX1, HSD3B1, HSD3B2, HSF1, HSP90AA1, HSPA5, HSPB1, HTR2A, HTR2C, ICAM1, IFNG, IGF2, IGFBP3, IKBKB, IL10, IL1A, IL1B, IL2, IL4, IL6, INSR, IRF1, JUN, KCNH2, KCNMA1, KDR, KLF7, LDLR, LTA4H, MAOA, MAOB, MAP2, MAP2K4, MAPK1, MAPK10, MAPK14, MAPK3, MAPK8, MCL1, MGAM, MMP1, MMP2, MMP3, MMP9, MPO, MT-ND6, MTTP, MYC, NCF1, NCOA1, NCOA2, NFATC1, NFE2L2, NFKBIA, NKX3-1, NOS2, NOS3, NOX5, NPEPPS, NQO1, NR1I2, NR1I3, NR3C1, NR3C2, ODC1, OLR1, OPRD1, OPRM1, PARP1, PCOLCE, PDE10A, PDE3A, PDE4D, PGR, PIK3CG, PKIA, PLAT, PLAU, PLB1, PNP, PON1, PPARA, PPARD, PPARG, PPP3CA, PRKACA, PRKCA, PRKCB, PRKCD, PRSS1, PSMD3, PSMG1, PTEN, PTGER3, PTGS1, PTGS2, PTPN1, PYGM, RAF1, RASA1, RASSF1, RB1, RELA, RUNX1T1, RUNX2, RXRA, RXRG, SCN5A, SELE, SERPINE1, SIRT1, SLC2A4, SLC6A2, SLC6A3, SLC6A4, SLPI, SOAT1, SOAT2, SOD1, SPP1, SREBF1, STAT1, STAT3, TDRD7, TEP1, TGFB1, THBD, TNF, TOP1, TOP2A, TP53, VCAM1, XDH
